Gene lists read by software from the paper's tables and supplementary files (Rummagene). Names were converted to human gene symbols, whatever the organism studied; row order is not kept.

Genes (936): EEF1A1, COL18A1, DCTN2, PSMC4, PTMS, CAPZA2, SMS, AP1B1, RPS3A, SNX12, PTK7, PDIA3, PFDN2, ERP44, HSPH1, RPL27A, PPP2R1A, CNPY2, WDR12, MYH10, MTPN, PRDX6, KHDRBS1, TPM4, LFNG, UBE2D2, ETF1, PSMA2, AGRN, GALNT10, RPS27A, GNPTG, SMC4, YWHAQ, NRP1, GSTP1, GMFB, STAU1, PSMA3, OLA1, APEH, PADI2, ENO2, RAB11B, JAG1, PSMD2, MAGOH, PCBP1, TXNDC5, PSMC6, HNRNPDL, VGF, COL6A1, DDX6, DYNC1I2, CRYZ, ATIC, SSRP1, UBE2I, CD46, HSPA1B, CSTB, DSTN, ANP32E, CDC42, TPP2, SNRPB, DDX39B, PROS1, H2BC14, RPL31, PSPH, CNN2, RARS1, BZW1, PSMD7, SFN, GOLM1, TPR, ACO1, PYGB, ACAA2, HSPA4, ALDH9A1, PARP1, IPO5, JPT1, PTPA, RPS20, CCT5, GPS1, PGAM1, RPL11, RACK1, SF3A1, EIF3E, PDIA4, PRDX1, CCT8, CAPNS1, SNRNP200, RNPEP, UBA2, GANAB, CAPZB, SIRPA, RPL35A, PVR, LGALS1, ACO2, TLN1, TIMP1, UGP2, S100A13, RUVBL2, AHSA1, MAP4, TMSB4X, EIF4A1, LRRC59, HSP90AA1, RPS6, NQO1, CNTNAP3, GOT2, BPNT1, CPE, NBEA, CLIC4, RBP4, MACROH2A1, MAN1A1, MANBA, EIF3B, HNRNPK, GNPDA1, COLGALT1, S100A11, RRAS2, COPS6, CPNE1, RRBP1, TUBB, HAT1, OAF, LAMC1, PSME3, MACF1, MAGOHB, IGFBP6, XRCC5, AK2, ACP1, VPS35, NAP1L1, RNASE4, H1-5, PSMD3, PDGFC, ACTL6A, RPL6, EIF3L, DDT, H3C1, ADGRG6, PSMC2, PCSK1N, RBBP4, PFN1, SF3B3, PLAUR, BLVRA, FCAR, NSFL1C, SPINT2, SLC39A10, MAN2A1, SRSF1, PHPT1, ADAM17, PLEC, PCBD1, ANXA3, NAPA, PTPRS, HYOU1, PLAU, PSMB6, RCC2, PGLS, NPC2, PRKCSH, TNPO1, PAIP1, TSN, IGFBP7, PSAT1, DNAJC8, NARS1, CBX3, EIF5, RPL24, NUCB1, EIF3F, FSCN1, MBTPS1, COL12A1, GSN, ABHD14B, HNRNPA0, TRIM28, MTHFD1, FBLN1, PSMC1, COPG1, RCC1, ACTR2, H1-4, PPIL1, RPLP0, VCL, PSME2, ATP6AP1, ATP6AP2, SH3BGRL3, VCAN, DPYSL2, MATN3, ADSS2, CCT6A, PREP, RHOA, HINT1, FH, MGAT4B, HNRNPH3, HSPA13, B4GALNT1, CD9, TGFB1, U2AF2, YWHAG, SND1, TMPO, HDGF, CHST3, CIAO1, TXN, RPS11, ERP29, SCG2, NLN, SEPTIN11, DYNC1H1, ICAM5, UCHL3, BTF3, FURIN, DYNLRB1, TGFBI, NIBAN2, HSPA5, COPB2, ADAM10, GAS6, SYNCRIP, PARK7, LGALS3BP, CSE1L, PLIN3, GLO1, USP14, STC1, CRIM1, ERO1A, UBE2N, CRK, IPO7, TRIP10, HSPB1, CTSV, PLS3, GLOD4, CORO1C, RPS19, GRN, PLOD3, LAMP1, RPL18A, TXNRD1, AGT, HMGB1, NME2, EPB41L2, THRAP3, SET, CBS, STMN1, ME2, MAP1LC3B, RAC1, PSMC5, SEMA3C, MFGE8, TNFAIP6, PRSS23, EFHD2, SDC4, RPL8, CA2, LDHB, EIF4H, UAP1, SEPTIN9, GGH, CAPN2, ATP5F1B, IGFBP4, NUDC, SPP1, ACAT2, LAMB1, SUB1, HNRNPAB, AHCY, CD44, SRI, PTBP1, TUBB3, CANT1, MATN2, TPP1, G6PD, PGD, CBR1, TPM3, ANXA2, RPL13, LOXL2, KTN1, SKP1, BASP1, S100A6, DFFA, NUDT5, ACTN1, UBA3, LRRN4, CAPG, PSME1, LDLR, HPRT1, PLXNB2, RPS21, HSPG2, DBNL, GPC1, GLUD1, HNRNPA1, MDH2, HNRNPU, PTGR1, MCM3, PSMB5, RPL3, CLSTN3, STC2, TKT, BUB3, C1QBP, PDCD5, PFAS, OTUB1, GART, UBE2L3, EXT1, ANP32B, ST13, MANF, LDHA, LAMC2, NEO1, PAK2, B4GALT4, RPS23, DDX17, TWSG1, COL4A2, CTSZ, PCMT1, CLTA, PAICS, HARS1, HSP90AB1, KHSRP, RPS27, COCH, HDAC1, FLNA, PSMA7, ASNS, FBXO2, DSG2, TOR1B, HNRNPA3, PSPC1, PRSS22, XPO1, MSN, TWF2, RPL30, VPS26A, ACOT7, ILF3, FASN, CS, RGMB, EIF3I, LTBP2, CA11, ALDH1A1, TIMP2, GDF15, WDR1, CMBL, PSG9, RELN, EEF1G, CHORDC1, EIF3D, PSG4, IFT25, CCT4, UXS1, SFPQ, USP5, POMGNT1, CDH2, SLC38A10, HNRNPH1, ATRN, FKBP4, KPNA2, ITGB1, CHST10, NDST1, YWHAH, CNDP2, EIF3A, LIF, CAPN1, CORO1B, GSPT1, CMPK1, NONO, SRSF7, ARCN1, RAD23B, FLNB, ANP32A, TXNL1, ENO1, GMPS, MCM2, ASL, CTSD, LASP1, COTL1, TCN2, ACTB, GNB1, PAFAH1B2, PSAP, HNRNPA2B1, NME1, PACSIN2, AKR1B1, ACTG1, AREG, TRAP1, HAVCR1, PFKP, SERPINE1, STIP1, ITM2B, LAMA5, ALDH1A3, FUS, EEF1A2, PSMD4, LSR, L1CAM, PGM1, IPO9, TNC, CCN1, TBCB, DSC2, MOB1A, CST3, YBX3, CLIC1, ELOB, NAP1L4, CCAR2, MARCKSL1, HNRNPC, DSC3, EIF6, PGM2, DNM1L, HNRNPL, CAP1, IMPA1, GDI1, NBL1, RPL7, HMGB2, AARS1, PDLIM1, CDCP1, RPL4, B4GALT1, GFPT1, SERPINH1, LTBP4, GSTO1, PDCD6, PSMD8, NPM1, EIF5A, CALU, DNAJA1, EWSR1, NEDD8, FAM3C, CLTC, HTRA1, EIF2S3, RCN1, STRAP, TCP1, RPLP2, EIF4A3, RPS8, HNRNPM, ERAP1, FUBP1, BMP1, APOA1, BCAM, MET, SUMO1, ATP6V1A, ESD, TPT1, GRB2, DYNLL1, PPME1, AKR1A1, PPA1, RAN, ECH1, TWF1, ALYREF, CYCS, RBM8A, HLA-A, PITPNB, CLU, EIF3M, IGFBP2, ALDOC, NPTX1, HK1, DBI, UROD, RANGAP1, HSPA9, PGK1, HNRNPF, TUBB2B, PA2G4, ARPC1B, ACLY, RPL27, SLIT2, SOD1, ACTR3, CLUH, FKBP3, RPS3, DUT, HSPE1, VIM, PSMD13, ECHS1, SERBP1, DDB1, MINPP1, MAT2A, IST1, PPIA, ACTN4, PEBP1, AKAP12, RPL14, TMEM132A, ARF1, MAPRE1, ATF6B, DDX1, HSPD1, SSB, DDX3X, MGAT5, APP, SDF4, YWHAZ, MAP1B, MAN1B1, LMNB2, NASP, DCTPP1, CTSA, RPL22, PRDX5, EIF4B, SPTBN1, GLRX3, COL6A2, RPS12, TGM2, ETHE1, EPRS1, CZIB, RBBP7, GAPDH, TUBA1A, PPIC, DHX9, CALR, RUVBL1, IQGAP1, SHTN1, B3GAT3, VCP, SECTM1, NPNT, PTPRK, PABPC1, CYFIP1, GPI, KPNB1, COPB1, GLG1, PLOD1, CAPRIN1, ELOC, SNRPB2, QSOX2, KIF5B, LTBP3, COPA, LMNA, TRA2A, GM2A, UFC1, RPL5, THBS1, PDAP1, HEXB, ESYT1, METRNL, DAG1, THOP1, DUSP3, B2M, RPL19, GBE1, YWHAE, FAT1, EFTUD2, CTSH, CDV3, TPM1, NXN, WFDC2, P4HB, DKK3, PPIB, CCT7, RSU1, ABRACL, NACA, CD59, SUPT16H, CTPS1, GALNT2, KRT18, AIFM1, PFDN6, NUCLEOLIN, ADAM9, PSMD14, EGFR, FKBP1A, ATP5F1A, PRNP, CUTA, VAT1, ARPC4, NMT1, IGF2, SNRPD2, SAE1, CALM3, PKM, EZR, MRC2, SEMA4B, CD109, ITGA3, ACAT1, SHMT2, ANG, PYGL, PRDX3, A4GALT, SEMA3A, PUF60, UBE2K, GALNS, ZNF207, EIF5B, TUBA1C, ARPC2, PRDX2, OSMR, HNRNPD, PSMD1, PIK3IP1, SF3B2, CDC37, CTTN, MIF, DAZAP1, GDI2, XRCC6, RBMX, FZD6, TATDN1, SAFB, HSP90B1, PDCD6IP, PAFAH1B3, RANBP1, TBCA, COL4A1, SCRN1, QSOX1, SNRPD3, FN1, PAM, H4C1, PRCP, SRPX, PCNA, KIAA0319L, API5, PTPRF, TARS1, AXL, MYL6, DDAH1, SPTAN1, TPD52L2, NOTCH2, AK1, TXNDC17, RPL18, FSTL3, CACYBP, RPL10, LAMB2, RNH1, ICAM1, CAST, CRLF1, CHST14, MYH9, CFD, RPLP1, AIMP1, TALDO1, DPP3, H2AC6, INHBA, TFRC, PPP1R7, HNRNPR, KARS1, COPS4, SUGT1, FABP5, PSMD6, TPI1, NID1, IMPDH2, NECTIN2, AHNAK, ACTR1A, DBN1, ANXA7, RPL23A, SEPTIN7, ELAVL1, TUBB4B, MCM6, DCBLD2, UBA1, BTD, YARS1, QPCT, CARS1, UBE2V1, PDIA6, EEF2, EXT2, RPSA, UGGT1, PSMA5, RPL12, B4GAT1, H1-0, RDX, MAMDC2, NUCKS1, IGF2R, NOMO2, USO1, ALDOA, EXTL2, GALNT7, PCBP2, CD81, TIGAR, YWHAB, PTMA, EEF1D, GSS, VARS1, EIF3J, EIF3G, BANF1, PSMD11, SH3BGRL, PPP1CA, PRMT1, DARS1, SHPK, ANXA5, GOT1, VEGFA, CAPZA1, CAD, CAND1, MCAM, S100A16, B3GNT2, ADH5, NUTF2, SERPINB1, ERH, PTGES3, SF1, PSMC3, RPS2, DCPS, PAFAH1B1, CFL1, MATR3, MDH1, ARHGDIA, NPEPPS, MDK, OXCT1, EPHA2, TFPI, PROCR, SDCBP, ILF2, HSPA8, PEPD, SNX3, NRDC, EHD1, AKR7A2, RPL7A, TINAGL1, GNS, TAGLN2, VBP1, CTSB, DCTN1, G3BP1, EIF3C, BLVRB, ATP6V1B2, PNP, ANXA1, MYL12A, CCT3, CLSTN1, LRRFIP1, SPAG9, ISYNA1, APEX1, APLP2, SLC3A2, PCOLCE2, ASPH, IDH1, LTA4H, ARPC3, RPL10A, GLA, NUCB2, THSD4, TUBA1B, EEF1B2, MGAT1, MELTF, AP2B1, VASP, CCT2
Column: mmc4.xlsx-all_proteins-Unnamed_7

Genes (783): SET, PCBD1, PRDX6, TFG, TRMT112, ABHD14B, DDAH1, ITPR3, DDX46, BAX, NPEPPS, UPF1, PA2G4, YARS1, CD59, POLR2H, RCN2, CYC1, GRB2, EFHD2, ASPH, ADH5, RBBP4, CLTC, SUMO2, UBA6, ACLY, C1QBP, NLN, UFC1, MCM2, SEC24C, EXOSC6, GLG1, RPL10, SRRM2, RCC1, MRPS22, DDX42, PPP1R12A, RPLP2, DAZAP1, S100A10, CCT4, ANXA5, KRT18, NOP56, FTH1, SQOR, PGAM1, ARF6, ANXA7, RBM25, TRIP10, UBE2I, APEH, PDCD5, RPL21, NAT10, PFAS, DHX9, NUP155, NSFL1C, HSPB1, RUVBL2, ARPC1A, EIF4B, CIAPIN1, AKAP12, CBX3, RPS3A, ADK, SAE1, MCM5, CFL2, SMC4, NCEH1, ISYNA1, NDUFS3, PSMD7, SMAD3, SYAP1, CYFIP1, CAPNS1, SUCLG1, ENO2, EIF3A, STRAP, ENO1, RPS13, PLEC, RPS24, PFDN1, CIAO1, CRYZ, DSTN, CNN2, METAP1, PGM2, PARK7, PSMA1, PAPSS2, ANXA11, CORO1C, EMD, MRPL47, TSNAX, PPP2R5D, ACADVL, SNRNP200, EIF3J, RPN2, EEA1, HDDC2, UBXN1, RRBP1, IARS2, DLAT, NDUFB4, TUBB2A, FKBP1A, TFRC, CYB5B, PSMB4, CDC42, ATP6V1B2, MYO1C, CAPZB, SEC31A, NDUFS2, PRDX4, CCDC12, NDUFA5, SHPK, RTRAF, HSP90AB1, ACTR2, RPL14, CHD4, PRKCSH, GRPEL1, HNRNPK, RPS23, EIF4A2, GCN1, RPS5, CAND1, DPP7, RAB21, H4C1, OGDH, TPI1, PSPC1, HNRNPM, AHNAK, RRAS2, GPKOW, PSMA4, NDUFA9, EPB41L2, VCL, SLC25A1, CACYBP, ABCD3, CKAP4, KHDRBS1, PPA1, ATP5ME, CCN1, HNRNPL, STAT1, EEF1D, PDHB, FUS, EIF3F, ABCF1, RTN4, NUP35, VAPA, DNAJC10, TUBB8, TWF2, VDAC1, DUT, UBA1, BLMH, TMED7, SRP9, HYPK, VARS1, APRT, DRAP1, PFDN4, PTMS, TNPO1, S100A13, UQCRC1, CFL1, ARPC5L, BSG, RBM14, RPS8, IDH1, EIF4G1, SYNCRIP, STX7, MCM3, EIF2S2, HNRNPR, HEBP1, EEF1G, LAP3, P4HA1, TMED10, RAB2A, ABRACL, RPS27, RPL23A, MATR3, IKBIP, USP9X, CAPN2, XRN2, NUP54, RAB14, CANX, CNPY2, RAB1A, GLRX3, TCOF1, TPD52L2, PFKP, CPNE3, FN1, GPI, NANS, HOOK3, ATP1A1, EIF4G2, COXFA4, GPS1, TPM4, QKI, PLIN3, ALDH9A1, HSPH1, SLC25A11, SSB, RPL13, MSI2, SFPQ, CTPS1, PTGES3, LMAN1, CPSF6, ACTN1, PRPF8, IMPDH2, DDX17, HP1BP3, RPL10A, PSME3, SMU1, MCCC2, LGALS1, COL18A1, NPM1, TNS3, ACOT7, CORO7, SUMO1, ARPC5, ARFGAP1, CHORDC1, ETF1, MRPS27, PSMC3, CCT3, HSD17B4, RAE1, PDCD10, VPS4B, RPS16, TPP2, SNU13, RBM4, DYNC1LI1, MRPL18, PFN1, ZNF326, FDXR, IDE, GNB2, GDF15, RPL23, COPA, XRCC6, UBLCP1, SUPT5H, NDUFA8, TPT1, RNPEP, HNRNPH3, PPID, UAP1, RPL38, BAG2, PSMD12, PSMD9, RPL12, EWSR1, TOR1AIP1, RPS21, SEC22B, CSRP2, EIF2S1, HNRNPUL1, FEN1, PRPF31, CYB5R3, RANGAP1, ILF3, DDAH2, TMSB4X, CLU, GNB1, CAPN1, COLGALT1, PPP1R14B, PHGDH, CYCS, SEC61B, CAPG, ELAVL1, DCTN3, NCBP1, NDUFB9, HK1, ATP5PF, PAK2, HNRNPU, FXR1, THRAP3, GTF2F1, ACAA1, PSAP, PRKAR1A, PPP1CA, YWHAE, RPL27A, ALDH4A1, COMMD9, LANCL1, PFDN5, GLO1, RNPS1, MCM4, LTA4H, CSRP1, SRP72, SNAP29, GNAI2, FLNB, SERPINH1, UCHL3, SUB1, FLOT1, MCTS1, IVD, OTUB1, PPIB, DPYSL2, TFAM, HSP90AA1, PTGR1, TXNRD1, NAA10, COX5B, CS, MT-CO2, MRPS9, SLC25A24, BACC1, S100A11, TAF15, SNRPD3, VASP, XRCC5, CCT5, RAB7A, CAMK2D, SON, AP3D1, RCC2, TUBB4B, CPSF1, PGM1, FKBP15, SMARCC2, IGF2BP2, YWHAH, CTNND1, NPM3, SLC25A5, TMX1, PSMD11, ARPC2, PEPD, STK4, DDX23, NME2, SRSF6, SF3A1, COPB2, SFXN1, RANBP3, TTLL12, RPL9, CAST, SLC25A6, DNPH1, SUCLA2, DLST, DCXR, GRN, CCT2, GNAI3, PIN1, ATP5F1A, DNAJB11, SEC23A, GDI2, PRDX1, ASL, DNAJC9, NONO, NOP58, PSMD8, VCP, RPS4X, CCT7, ADAR, BANF1, TMSB10, PSMB2, RPSA, DFFA, TOMM34, ANXA1, PRKDC, PDCD6IP, TIMM44, RPL15, TRAP1, FH, SEC13, PADI2, TCERG1, PYGB, RPS18, TUBB4A, SYNE2, IWS1, RPL5, RTCB, RPS6, DHX15, ATXN2L, VAT1, RBPMS, CMBL, EIF2AK2, LSM3, ANXA4, PSIP1, HDLBP, UBE2N, UQCR10, H1-4, LETM1, SLC3A2, PFDN6, ALDH3A2, SNRPD1, CCS, CALR, HSPA8, EIF3M, GNG12, SURF4, TLN1, PSMB7, CSTF2, PGD, SRSF11, FAU, EEF1E1, SMS, ACOT13, NUMA1, GMFB, CDK1, DDOST, STOML2, TUBA1A, SPATS2L, STIP1, TRA2B, WNK1, COX4I1, CPNE1, XPO1, NUDT21, TOMM70, DCTN2, ILF2, MYL6, STAU1, RARS1, NIBAN2, RPS12, PAFAH1B2, AP2B1, NAPRT, HSD17B12, PSAT1, LAMTOR1, CMPK1, NNT, NUTF2, TBCB, NOSIP, COPS2, YWHAQ, SPTAN1, CCDC6, GPD2, PPP1R7, PSMA2, BRIX1, VPS35, EIF3H, MYO6, IST1, RAB5C, CYRIB, LAMP2, EIF5B, BCAS2, RBM3, SSBP1, GCLM, GLB1, SSRP1, PHF5A, RPN1, GBE1, OCIAD2, HNRNPA0, RECQL, SAFB, PIN4, CLIC1, NOP2, CHCHD6, NAA15, NAP1L1, SMARCE1, CAD, NARS1, PES1, RPS19, RPL27, DNAJC8, RPL32, ACIN1, RSU1, DEK, HSPA5, EXOSC2, PUF60, SLC25A13, SH3KBP1, RAB10, HGS, PSMC4, ATP5F1C, PCBP1, NOLC1, RAB6A, CTSZ, RPL17, MRTO4, NHP2, RRP9, EIF6, KHSRP, NACA, EML2, RHOA, RPL24, GPX4, PGAM5, H1-10, AARS1, AK1, ANXA3, JUP, EBNA1BP2, SHMT2, RDX, ATP5PB, ECHS1, TBCA, ACAD9, NASP, MRPL12, TMOD3, ARHGAP1, AP2A2, CAVIN1, SLC25A3, ABHD10, HNRNPAB, ATOX1, ATP2A2, SNRPA1, DNAJA1, ANP32E, WDR1, FKBP4, GTF2I, UBASH3B, CSDE1, RPS11, RSL1D1, H1-5, JPT1, FUBP1, MAP4, KPNB1, SART1, SMC2, NME1, GALK1, DYNC1H1, RPL30, G6PD, RPL22, FKBP3, SRSF3, CD44, RBBP7, PSMA7, UGGT1, NECAP2, CCT6A, PFKM, ALDH1A3, ITGB1, UGP2, NAP1L4, TBCD, RPA2, ALDH7A1, H2AC21, PSMD5, PCYOX1, SDF4, ATP5PD, COMT, RANBP1, ATP6V1A, HNRNPC, CTBP2, SAP18, PSMD4, SH3GL1, HIBADH, SNX6, PSMC1, DNM2, SRP14, GSPT1, EFTUD2, LRRFIP1, SSR4, EHD1, RPL36, NSUN2, VDAC3, EPRS1, PACSIN2, SH3BGRL3, HSPD1, CSTB, AHNAK2, TRA2A, GOT1, CCAR1, RPS20, RPL6, PSMB3, SRSF10, BCAM, ECPAS, CNP, HEXB, SEC61A1, PSMC5, CHMP4B, CAP1, SF3B3, NPC2, EEF1B2, FLNA, PTBP1, PFKL, RCN1, AGPS, AKR1A1, PSMA5, BCAP31, PCK2, LUC7L2, MYBBP1A, RAN, NUDT5, BTF3, MTCH2, CTSD, TARDBP, CNPY3, DBNL, HCFC1, SH3BGRL, AP1B1, EIF4A1, GANAB, TNC, UBE2L3, HMGCL, HNRNPH1, NEDD8, RPS7, ARPC1B, GNPDA1, ENAH, SKP1, SLC25A10, MYOF, MCM6, TPR, HUWE1, EIF3E, HSPA9, RPL11, CETN2, RPL8, GFUS, PPIA, CD109, HINT1, SOD2, FASN, COTL1, PCNA, PTK2, MTPN, RPL7A, PBDC1, TAGLN2, ATP5MG, SUGT1, RAB1B, TCP1, HNRNPD, ITGA3, TMX3, CALU, G3BP1, PHB2, VBP1
Column: mmc5.xlsx-Lis_24h_heat_map_n2-T_Gene_names; mmc5.xlsx-Lis_24h_heat_map_n2-T_Gene_names_1

Genes (503): PSMD9, ARPC1B, PSAP, ATP5PD, CCT6A, ACTR2, RCN1, TPT1, SRSF6, METAP1, SAP18, AK1, FEN1, NUDT21, RTRAF, BANF1, CTSD, RPL9, MRPS9, NLN, EIF2S2, NDUFS3, PSMD12, SYNE2, CCT4, RBBP7, PSMC1, NPM3, UBE2I, TUBB4B, MRPL47, EEF1B2, RANBP1, DNAJA1, PGAM1, GPKOW, FKBP3, PLEC, MCM6, KPNB1, COPB2, SH3GL1, PCBD1, RAN, EEF1E1, SSB, CCT3, EXOSC2, RPL13, RDX, PBDC1, TUBA1A, SPTAN1, EIF5B, H1-10, DNAJC8, RPL12, PGAM5, TRAP1, RPL10, CRYZ, PES1, DBNL, NAP1L4, TOMM34, SNRPA1, SSBP1, CAPZB, PSMB4, PFDN6, PRDX1, IGF2BP2, HYPK, NDUFA8, PACSIN2, NAA10, NEDD8, UFC1, CNN2, TWF2, GCLM, TSNAX, GRN, VPS35, RANBP3, H1-4, PHF5A, ABHD10, CTSZ, HDDC2, PAK2, IMPDH2, CDK1, SUMO1, SOD2, SET, RPL7A, CCS, RPS12, NACA, UBLCP1, EHD1, PSMB7, RPSA, CAND1, PSMC3, P4HA1, PSMD11, PTGES3, UGP2, UBA6, NDUFB9, MATR3, SRSF3, SH3BGRL3, VCP, PPID, S100A13, PDCD10, WDR1, RAE1, RPL36, PPP2R5D, DRAP1, NSUN2, ZNF326, CAP1, COPS2, SMARCE1, GLRX3, CFL2, UBE2L3, RCC1, TBCA, DUT, MRPL18, CHD4, CAPNS1, RPS4X, ATP5F1C, ARPC2, SNU13, RPS11, DDAH1, PSMA7, G6PD, CCT2, RPL23, EIF3E, TMSB10, CALU, PFN1, HEBP1, SRP72, IKBIP, AHNAK, SNRPD3, SH3BGRL, H4C1, CHMP4B, PDCD5, RPL5, MRPS22, NPM1, ACAA1, TIMM44, HINT1, RPL32, S100A11, PPP1R12A, CAPG, SNRPD1, CORO1C, PRDX6, S100A10, RPL11, H2AC21, RSU1, PSMA1, PSMD7, RUVBL2, LSM3, SSRP1, STRAP, STIP1, IDH1, TFAM, PPA1, TCP1, ARPC5, AP3D1, FXR1, EIF4A2, PSMA2, SNAP29, NOSIP, MCM3, DNAJC9, SPATS2L, EXOSC6, HNRNPH3, GRB2, SH3KBP1, HOOK3, BACC1, NECAP2, NOP58, DCTN3, HSPD1, RPS8, THRAP3, FKBP4, ATP5PF, COX5B, EIF3J, PFDN1, PFDN5, DFFA, NSFL1C, SUCLA2, IVD, TBCB, AKAP12, HIBADH, PPP1CA, RPS20, DSTN, TLN1, CLIC1, SRSF11, HEXB, RPS24, SAE1, PSIP1, RBBP4, PSMD4, BRIX1, VBP1, MRPS27, SUB1, CD109, ACOT13, PSMD8, MCM5, FLNA, RANGAP1, NASP, RPL23A, COLGALT1, SHMT2, RPL24, ABRACL, CAVIN1, C1QBP, PSMA4, SEC13, PGM2, RPL30, RPS16, PSMB3, ADK, NARS1, PCBP1, DYNC1LI1, NUDT5, CACYBP, NANS, UBE2N, LRRFIP1, YWHAE, NONO, CNPY3, ACTN1, LANCL1, SRP9, MCTS1, EIF4G2, SMS, PLIN3, FH, HSPA8, NOP56, EBNA1BP2, EIF2S1, HNRNPC, TMOD3, ENO1, ATP5F1A, ANXA5, RPS19, NME1, PFDN4, RPL21, RPL27A, ECHS1, DPYSL2, PCNA, GPX4, GOT1, JPT1, PARK7, RCN2, NUP35, FKBP1A, EEF1G, DDX23, RPS6, RSL1D1, GSPT1, CMPK1, EFHD2, G3BP1, PPIB, MCM2, XRCC6, PRKCSH, PRPF31, MRTO4, NOP2, NAA15, SDF4, NOLC1, PSME3, BLMH, BCAS2, RPL38, BTF3, HP1BP3, CHORDC1, GTF2F1, KRT18, PIN4, CCDC12, GRPEL1, STAU1, VDAC1, RBM3, TRMT112, NHP2, STK4, TCOF1, RPA2, CSDE1, CCT7, NAT10, RPS7, RBM4, CIAO1, RPLP2, ANP32E, RPL17, EIF2AK2, SUGT1, AP2A2, HSP90AB1, PPIA, LGALS1, CYCS, CETN2, CAST, STOML2, EEF1D, NUTF2, EFTUD2, XPO1, DDX42, COMMD9, PPP1R14B, PA2G4, TOMM70, TPR, RPS21, SUMO2, UBXN1, RPL6, ANXA3, PPP1R7, MYL6, FTH1, TPD52L2, RPL27, CIAPIN1, BAG2, TMSB4X, HSPA5, HDLBP, UQCR10, SMU1, H1-5, POLR2H, ADH5, CNPY2, MAP4, HNRNPD, RPS27, TPI1, OTUB1, RBPMS, ETF1, NUP54, YWHAH, SMC2, SKP1, RRP9, PRDX4, VCL, TXNRD1, GLO1, ENO2, GDF15, PIN1, LAMP2, IWS1, GTF2I, DDAH2, EIF6, HNRNPAB, ANXA1, ELAVL1, GMFB, FLNB, HSPB1, EIF4A1, RPS23, CSRP2, GNPDA1, COTL1, MRPL12, PEPD, SRP14, RPL22, CTPS1, PHB2, DCTN2, PSMA5, IDE, CBX3, MTPN, SERPINH1, RNPS1, EPB41L2, GNB2, MCM4, ACOT7, RPL10A, SYAP1, GDI2, APRT, CALR, PSMD5, ARFGAP1, FAU, HSPH1, NDUFA5, PAFAH1B2, RRBP1, AHNAK2, RECQL, RPL14, TRA2A, CCT5, TAGLN2, UCHL3, PSMC4, PSMB2, CFL1, ATOX1, YARS1, ABCF1, VPS4B, HSP90AA1, XRCC5, TPM4, NME2, RPS13, HNRNPM, SMC4, PSMC5, RPL8, SRSF10, PRKAR1A, CTNND1, LTA4H, AKR1A1, TRIP10, EIF3M, LAP3, DNAJB11, RPS3A, RPS5, RPS18, NAP1L1, CSTB, HNRNPH1, SART1, CSRP1, DEK, ARHGAP1, UAP1, EEA1, SNX6, NUMA1, HSPA9
Column: mmc5.xlsx-cluster-Unnamed_2

Genes (280): SON, CTBP2, RBM14, CLU, PSAT1, MYO1C, PFKP, PHGDH, PSPC1, IARS2, DNPH1, NIBAN2, FLOT1, SEC61A1, CAMK2D, CPSF1, CLTC, ENAH, SMAD3, HNRNPL, UBA1, TNC, SUPT5H, MYO6, ANXA7, FN1, PTMS, SSR4, UPF1, HNRNPR, ADAR, CAD, RARS1, FKBP15, DYNC1H1, CCAR1, AP2B1, GPS1, ATP6V1B2, DHX9, SEC24C, ATP5PB, HNRNPA0, RTCB, ASPH, NUP155, SFPQ, AARS1, SAFB, PRPF8, RAB1B, SLC25A6, VAT1, EPRS1, RAB2A, PCK2, TMX3, EIF4B, GNG12, HNRNPUL1, TNS3, TAF15, NDUFB4, ATXN2L, PUF60, ILF3, ARPC1A, GPD2, ATP5MG, SHPK, TNPO1, EMD, SFXN1, PADI2, ILF2, PDHB, COMT, WNK1, DNM2, TFRC, LMAN1, HCFC1, PTK2, PTGR1, STAT1, RTN4, TUBB4A, TRA2B, QKI, RAB7A, JUP, SLC3A2, UQCRC1, LAMTOR1, ABHD14B, USP9X, IST1, BCAM, TMX1, ISYNA1, ASL, CPNE1, BSG, FASN, EIF3A, SNRNP200, OCIAD2, APEH, DNAJC10, CDC42, PRKDC, SLC25A5, CCDC6, HMGCL, NDUFA9, DLST, GNAI2, RAB1A, MYOF, GLB1, HUWE1, RAB10, SQOR, DLAT, COX4I1, ACADVL, YWHAQ, ACAD9, EIF3F, CCN1, XRN2, GCN1, COL18A1, CAPN1, LETM1, FUS, SMARCC2, MYBBP1A, DDX46, BCAP31, GPI, HK1, PCYOX1, PDCD6IP, SF3A1, SLC25A10, PFAS, PAPSS2, ATP1A1, RBM25, CORO7, GBE1, ABCD3, MT-CO2, TUBB2A, ALDH9A1, SURF4, TMED7, TMED10, NPEPPS, CAPN2, GNB1, NDUFS2, EIF4G1, ARF6, SYNCRIP, NCEH1, TOR1AIP1, RPL15, ACLY, TUBB8, NPC2, CKAP4, VAPA, CPSF6, MSI2, CYRIB, PFKL, CMBL, COXFA4, PGD, RAB6A, GLG1, CNP, UGGT1, TBCD, NNT, ANXA11, CYC1, DDOST, TFG, ATP5ME, UBASH3B, TCERG1, VDAC3, SEC22B, RNPEP, RPN2, ALDH4A1, SLC25A11, STX7, ARPC5L, SEC23A, DDX17, EIF3H, ITGB1, RRAS2, SLC25A3, ITPR3, OGDH, ITGA3, BAX, SUCLG1, KHDRBS1, CPNE3, DCXR, CANX, ECPAS, RAB21, GNAI3, KHSRP, MCCC2, EML2, HNRNPU, ALDH3A2, PGM1, CYB5R3, PFKM, RPN1, CD59, DAZAP1, SLC25A1, FUBP1, CHCHD6, ALDH7A1, AGPS, PTBP1, LUC7L2, NAPRT, PYGB, VASP, RAB5C, MTCH2, ACIN1, GALK1, AP1B1, ATP2A2, ALDH1A3, HSD17B12, FDXR, VARS1, SEC61B, SLC25A24, EWSR1, RAB14, NCBP1, ATP6V1A, CS, TTLL12, HGS, RCC2, CYFIP1, SF3B3, GANAB, TARDBP, SRRM2, CSTF2, TPP2, CYB5B, DPP7, HNRNPK, SEC31A, DHX15, SLC25A13, HSD17B4, ANXA4, COPA, GFUS, RHOA, CD44
Column: mmc5.xlsx-cluster-Unnamed_5

Paper: PMC12005352 (part 5 of 7)
